Paper: PMC9374364
Source: Rummagene, which extracts columns of genes from supplementary tables. Genes are given as human symbols even where the study used another organism, and not in the table's order.

Column: v1.xml-Table_3-Gene
Genes (13): ADRB2, AGT, CELSR3, CHI3L1, ERICH5, FBXO32, HAVCR1, LEFTY2, MMP13, PAX8, RNASE1, RPL32, SFN
